Paper: PMC5525347
Source: Rummagene, which extracts columns of genes from supplementary tables. Genes are given as human symbols even where the study used another organism, and not in the table's order.

Column: 12863_2017_Article_533.nxml--Gene
Caption: Alcohol Consumption and Non-Substance Behavioral Disinhibition can be found in Fig. 3 and Tables 5-**6**  Non-substance behavioral disinhibition GWASLOC440706ASB3IKZF2TSPAN5LOC728847MCHR2THSD7APXMP3KCNC2
Genes (7): ASB3, IKZF2, KCNC2, MCHR2, PEX2, THSD7A, TSPAN5
